Paper: PMC12897243
Source: Rummagene, which extracts columns of genes from supplementary tables. Genes are given as human symbols even where the study used another organism, and not in the table's order.

Column: cancers-18-00354.nxml-Table_2-Gene
Genes (7): CASP8, CYP2A7, ITGB3, MDM2, MTHFR, OGG1, TRIM61

Column: cancers-18-00354.nxml-Table_3-Gene
Genes (8): ATM, BARD1, BRIP1, MRE11, PARP2, RAD51, TDG, UNG

Column: cancers-18-00354.nxml-Table_4-Unnamed_0
Genes (8): BABAM1, BNC2, IRS1, MRPL34, PLEKHM1, RSPO1, SYNPO2, TIPARP
